Paper: PMC8570173
Source: Rummagene, which extracts columns of genes from supplementary tables. Genes are given as human symbols even where the study used another organism, and not in the table's order.

Column: peerj-09-12303-s001.xlsx-RT-qPCR-Unnamed_0
Caption: Raw data of MTS assay, flow cytometry and RT-qPCR  Click here for additional data file
Genes (6): CASP3, CASP8, BCL2, BAX, ULK1, CASP9
